Source: Rummagene, which extracts columns of genes from supplementary tables. Genes are given as human symbols even where the study used another organism, and not in the table's order.

Genes (10): TXN, GAPDH, HMOX1, GCLC, CAT, NQO1, GPX1, NFE2L2, SOD1, GSR
Column: FSN3-12-10816.nxml-TABLE_A1-Unnamed_0

Paper: PMC11666820
